Paper: PMC13562643 (part 1 of 3)
Source: Rummagene, which extracts columns of genes from supplementary tables. Genes are given as human symbols even where the study used another organism, and not in the table's order.

Column: 44321_2026_484_MOESM2_ESM.xlsx-1-Gene_mutations-Hugo_Symbol
Genes (18): FAT2, PBRM1, KDM6A, EP300, CUL2, KMT2D, MTOR, KMT2B, KMT2C, CSMD3, FBN2, FAT1, VHL, BAP1, SETD2, STAG2, CUBN, DNHD1

Column: 44321_2026_484_MOESM2_ESM.xlsx-2-MAF_summary-Hugo_Symbol; 44321_2026_484_MOESM2_ESM.xlsx-2-MAF_summary-SYMBOL
Genes (1455): ELN, CREB1, SMC2, DENND5B, CCDC170, COQ6, MAN1A2, EPN1, GATAD2A, CRY2, APCDD1L, GRSF1, SLC7A4, PARP6, GYG2, SLFN5, PARD3B, PBX3, PTCHD1, HOXC8, VPS37B, GTPBP2, GSDMA, ATP2A2, DMRTA1, TTLL5, DLG3, RAD54L2, LRBA, KCNA5, NCMAP, FERMT3, RALGAPA2, FANCM, TIMELESS, RPAP2, DENND5A, TNC, ANK1, COL1A2, ZNF236, AGGF1, BAZ2A, STX11, CXorf38, ANKRD63, TNXB, ZFP64, ERCC3, OSBP, CD300LG, CLPTM1, INVS, FRY, ZNF479, NOD1, SLC22A3, BNIP1, APC, YIPF3, PSMA4, OSTF1, DUSP11, SHANK1, TMEM210, ANKDD1B, PDZD7, SCNN1B, PARD6G, ACACB, SPP2, FH, ARIH1, CLUH, IL4R, RET, FREM2, PACS1, RNF151, EFR3A, HDHD5, SCAF8, KSR2, ATG2B, CENPT, ASPNAT, ZNF317, MANSC4, MAP1A, CNOT1, SPEG, PRDM16, APOL5, SLC22A11, MT-ND4, NBEAL1, UBE2O, TULP2, MEGF8, ADGRG4, ARID4B, ZFYVE19, SDK1, PER1, HDAC11, EFEMP2, DIPK1A, LGALS3BP, FBXW8, CLSTN1, EPHB6, REEP6, KIAA1614, OR11H4, ERVFRD-1, NMD3, KIFC2, LPIN2, GORAB, FAM193B, SPTA1, VGLL4, PRPF8, ADAMTS19, ZMYM3, SERPINE1, ATRNL1, SCN2A, ZNF274, XRCC6, SPATA20, CCNB3, VIM, SALL1, MARS1, CERCAM, NVL, CCDC87, IL12RB2, ACSM6, TTBK2, SLC12A3, PRTFDC1, IGSF9, NODAL, MYO15B, TACC1, STAG3, ADAMTS2, RUBCNL, CACNA2D4, ANAPC4, TRPM1, WARS2, CLDN1, ELMO2, OR4K5, ATXN1L, METTL18, THEMIS, LDLR, ERVV-1, IFNAR2, CHERP, PSEN2, CHD1L, BRDT, BIRC6, PTPRZ1, TRRAP, TAS2R1, PIK3CD, MAPK1IP1L, MRPL19, ANK3, GLIS1, UNK, SHBG, PIK3CB, ZNF821, MLEC, GCLC, BCLAF3, HOXB4, YARS1, TMEM121, AJM1, HSD17B8, ACP3, STX10, ATG2A, VWA8, ZNF133, PIP5K1A, MYO7A, MSANTD4, GUCA2A, ASGR1, PALS1, HOXB1, GPR4, MBOAT1, ZNF776, TFEB, ACVR1B, XRCC1, RPGRIP1L, POLR3A, ATRX, MYOM3, UBQLN3, GET1, POLK, GRPEL2, LYSET, FAM171A1, STAB1, HMGA2, NIPAL1, TASOR2, GGA3, ZNF761, NOP9, FAM9A, VIL1, ALDH1B1, TBC1D22A, HKDC1, TBC1D15, ZBED4, EYS, TRIM3, MYLK2, CIROZ, PRDM15, SOX13, CCDC175, FMNL1, TTC28, MAGI3, LARGE2, CNTN1, SGTA, KMT2C, SLC12A5, COL12A1, CFAP221, FOXO4, SLC22A1, CDHR5, ITPR3, PHLPP2, SGO1, ARID4A, NIP7, KIFAP3, DDX42, AGL, WFIKKN1, CHRNA4, TDRD6, ZNF488, TRIM66, CAMKK1, ZNF141, CPAMD8, RAB37, RTL4, MED28, LRTM3, ZNF292, SEZ6, HDGF, AFF4, NPHP4, LHCGR, METTL21A, PLA1A, WRAP73, SEMA3F, HMCN2, NFX1, MRPL24, SEMA3A, SMC1B, ITSN1, PRRG4, ABCA13, FAM20B, TMEM131, LRP5, CCDC73, RAD54L, DNMBP, THSD7B, MASTL, PLK1, SNX24, SMTNL1, GPAA1, JPT2, ZNF444, ADAMTS18, THOC2, CEP97, NEIL3, CSMD3, PRSS35, NCOA6, GNAL, FBXL13, MYF6, ASPM, ANKDD1A, PSME3, ADH7, PPP1R13L, RELCH, TOGARAM2, TBL3, APPL1, RTL9, SPACA1, STRA6, ANG, POGK, ZNF532, PACC1, RIN2, FN1, PNMA3, IPO8, ARAP3, SSC5D, DNMT1, CD163L1, MUC2, BICRAL, MUC4, GFY, OR51B4, TCHH, USP9Y, INPPL1, LRP2, FGF22, ZNF136, TBC1D22B, GRIN3A, SPRED1, IFNA5, NPAS3, SULF1, KIF21B, DSCAML1, RRM2, PIP4K2A, STAU2, ARSL, ZBTB4, SLC7A3, USP9X, HTR1A, CCDC180, CMTM1, XRRA1, TET1, ANO1, ANXA13, SLC9A2, TMEM150C, GOLGB1, UNC80, OR6C74, FRRS1L, MCL1, EEF1D, P2RX7, RGSL1, VPS53, SMYD5, CCDC66, CUBN, SLC6A3, MYO5C, KPRP, EYA1, CPNE2, NHSL1, INPP5E, ATG9A, ZFHX3, FSCN2, LILRB4, RRP1, HPS5, NAA25, LRRC14, SCD, USP34, LONP1, FBN2, IBA57, HID1, NTPCR, USP38, TRMT6, PRPF40B, TIMP2, OR8K3, SYNJ1, TCF24, CEP350, TAS2R13, KIF7, PRKCD, KLHDC7B, TRIM22, PRPF31, TSHZ3, MTOR, GLB1L, GRIN2A, ANXA11, COL17A1, PYCR1, DCST1, LRP3, ZAR1L, GBX1, ARIH2, RANBP3L, CEMIP2, RNF19B, RAB11FIP2, GPATCH8, EXOC1, PCLO, AIFM2, KCNN1, CCDC15, ZNF768, INPP5D, ARHGEF12, AGXT2, EIF2S2, FOSL2, PROZ, MYOF, ZNF235, TAF6, AFAP1L2, TCEAL4, ACSM3, TRPM2, PDE1A, KAT6A, SSX5, IGFN1, PFDN5, PRMT7, CR2, KCTD9, HIVEP2, PBK, C2CD2, LRRC24, SFXN4, USP31, HERC4, PPFIA1, ANKS3, COL11A1, CNR2, PSMA2, HEATR5A, GPR37L1, CR1, PRPF38B, FAM186B, ARHGEF33, FHAD1, DGKD, ADCY9, MYBBP1A, NYAP2, CENPU, THNSL1, SLC17A8, SPG11, SLC1A2, ZNF790, COG3, SRMS, TLCD4, SLC15A5, HSPD1, NISCH, COL6A2, TENM4, C14orf180, D2HGDH, LRRC56, HAS1, LY75, SFPQ, AASS, SCPEP1, PMEL, VPS11, HTR4, CACNA1C, NFRKB, SENP1, BEND5, ABCC6, PLEKHA3, CFAP99, NUCLEOLIN, SLC25A42, ATG16L1, PRAM1, DNAH5, SEMA4G, BAG4, OTX2, EPHB4, BOC, SOWAHD, COL7A1, AFDN, ZRANB3, CARMIL2, PGBD2, ISG15, IDO2, COL24A1, KIF20A, HLA-DMB, MT-CO1, FAM117B, OR2S2, ZNF620, ASCC3, HPF1, POLR2F, COL5A3, RNF144A, FZD3, PPP2R1B, AKAP11, PLCG1, TOMM34, DOCK3, COL4A2, FAT2, ZNF99, SPNS3, ABCA1, SHISA7, C5orf34, GTF3C4, HERC6, PWWP2A, MX2, MVP, WDR93, ARHGEF10L, TMEM192, SH3D19, LGR5, SLC28A3, GTF2H1, TRMT1, HIVEP3, PCDHGA5, KRTCAP2, KDM6A, ORC1, SLC44A4, FBXL4, TPST2, RAB27A, CFAP91, ITGA7, MTNR1B, MKLN1, L1CAM, NAV2, DCDC1, DCHS1, SNRNP70, PDZD2, TMPRSS6, DDX10, TSC22D1, CCNF, DENND3, ADAM7, WDR90, SENP6, ZNF770, CARD16, POLA2, KMT2B, TMX2, SLC6A19, CD96, FILIP1, THSD8, ATP2A3, EFCAB12, CNTNAP1, MKS1, NSD2, PKD2L2, SLC23A3, LNX1, KDM3B, PRRG1, ANKRD36, CNTN3, EIF4A1, DCAF8L2, ZNF619, MSH6, CSMD2, ELANE, VSX1, NCR3LG1, PPP1R26, ZNF524, POU6F2, ATG4B, INTS10, FSTL3, PITPNM1, ICE2, STT3B, TIGD3, PIK3R6, SEPTIN12, EPHA7, CRTAC1, RNF17, AKR1C8, KANSL1, SESN1, CHST15, PRKDC, FETUB, ADAMTS10, ZNF91, NPR2, SCN10A, CLK2, SLC52A1, MRGBP, ATP13A5, GLUD2, MAP3K21, UBE3C, PBRM1, SLC4A1, ADGRA3, BTN2A1, DOCK9, NALCN, MORN1, CCDC142, KCNV2, CUEDC1, GPR75, SPP1, NELFA, ESS2, MUC5AC, DCAKD, GRIA3, MYSM1, MED16, TACC2, CD226, LAP3, PATL1, COG5, NAA20, BEST2, AP1S3, REPIN1, IFT140, ATG4D, CIC, CNPPD1, LRRC43, RTL1, ITGB4, MIDEAS, TM9SF3, ARHGAP39, STXBP5L, NSFL1C, KCTD12, MZF1, LAMC1, APOB, OTUB2, PLPP5, WLS, DPF1, PIP5KL1, SH2D3A, LRRC37A3, DPP4, WDFY2, STK17A, SLC2A1, ORC2, NCOA3, SERPINA5, ZNF226, IL33R, C19orf67, SPIN1, MAPKBP1, TRIM33, ARHGEF40, ANKFN1, SVEP1, HAX1, FREM3, TRABD2A, SLC12A1, RBM23, TPX2, GTF2H3, ZCCHC14, UBXN7, FBN1, KATNIP, PFKL, OR10H4, KIAA0753, ANKUB1, AGBL5, HERC1, KLF15, AMPD3, GABBR1, SEC23B, NLRP12, FAM186A, DHX8, CDCA2, RABGAP1, CCDC141, HOXD3, WASL, PDIA6, KDM4A, MFRP, TMEM151A, SNX30, PCDHB5, TCF19, CRYBB3, SLC26A1, VWA5B1, ZSCAN22, CUL9, ATXN10, GCSAML, TOP3A, N4BP2L2, LUC7L, UNC13B, RIPOR1, SSMEM1, NUP155, SLC39A12, GAB4, HMGXB3, HS3ST1, CROCC2, MACIR, BIRC7, PABPC1L, INSIG2, CCDC122, ARFGEF2, ZNF251, EIF4ENIF1, ST3GAL2, COQ10A, PYGB, TOB2, CLSTN3, ITPRID1, PXN, HNRNPF, IFTAP, GLA, ENC1, CDH19, DIP2C, NRDE2, KIAA1210, JAM3, UBE2D4, GFM2, HHIPL2, DDHD2, PIK3C2B, ADRA1D, GOLGA2, ADPRH, KLHDC4, RPS6KA2, SLC1A7, CDH22, THOP1, HP1BP3, ITGA6, CTC1, SETD2, TTC27, RUSC1, NFATC1, TTYH3, CDKN1B, GPR179, DNAI2, MROH2A, DOCK1, VIT, PCBP3, SRRT, PLCG2, MCM9, SCARF1, NUMA1, CD109, PRR23A, FUT4, CCDC146, MOV10L1, FLNA, SLC16A13, METAP1, ALOX5AP, ACSL1, STARD6, SETD7, DCTD, EIF4G2, SUPT6H, SPTBN5, KLHL36, LAMA3, UMODL1, POLA1, CD6, EPHA6, VPS13B, TRIM26, CCDC81, WNK2, RLF, BSCL2, SYBU, SVIL, CANT1, ARPC2, CCDC157, GABRG2, CYFIP2, MICAL2, SIGIRR, PCDHB7, MIA3, CEP152, KIF3C, TSPOAP1, SNX6, RUVBL1, ZNF451, VRTN, IQGAP2, RGS3, RYR3, TANC1, IRF3, MYH7, MCM3AP, HCN3, CYB561D1, DAAM2, MAPK8IP2, IPCEF1, KMT2E, STAG2, KIF26A, EDEM3, RRAGC, CFAP65, ACACA, ECI1, RXFP2, MCAT, GDF6, TM7SF2, BMP2K, ETS2, OGT, MCOLN1, LRRC9, PKHD1, SACK1A, ITPRID2, PLCL1, AGBL1, DNAH14, NCAPH, CELF5, MTRF1, RIMS2, CEP192, RAPGEF5, EHD2, SDHAF3, PYGO1, KMT2D, AUTS2, CDAN1, TSLIG2, MYO1C, WSB2, CSRNP3, EDIL3, RC3H2, GAK, DEUP1, PRDM2, PELP1, PCNT, ZFPM2, SLC31A2, SLC35A2, BBOF1, RAD9A, ALYREF, ANKRD9, UBTD1, PTGER4, TM7SF3, NFATC2, WDR24, KPNA1, F8, CEP295NL, TMEM215, CD93, NLRX1, HIPK3, EPG5, ACSBG2, LMAN1L, TMCO4, TBX15, TLR5, KRT35, BTN2A2, ESYT1, FPR3, TRAFD1, FLOT2, NCOA1, DKK2, MYO5B, OVCH1, FGD1, FCSK, PTGDS, INPP5J, ARVCF, BMP7, BCDIN3D, SLC6A12, WNT3A, VMP1, POFUT2, NLGN4X, SYNGR4, ITGB1BP2, ASXL2, TRIM21, MAPK4, SLC27A3, NDUFS2, EP300, IL16, PRR23C, REPS1, SEC63, BAIAP2L2, NLRP13, ZDHHC4, SLC30A6, THOC5, SLC30A9, NCAN, DSG4, CXXC4, SRSF6, GDI1, ZNF256, NECAB2, ZSWIM8, NDUFB1, NXF1, SH3TC1, CREM, KNDC1, NLRP2, ANKRD24, ZNF514, FHIP1A, UGGT1, GJB1, ADGRB1, TDRKH, DDX53, POMP, NR2E3, HPS1, HDAC10, CHST1, CWH43, ANOS1, LRRC15, FOXN3, KCNH6, SZT2, METTL1, SYDE1, TLL1, GPR63, UBQLN2, KIF11, CSPG4, SLC17A5, CPEB4, TMPO, SETD1B, PDGFB, CDH9, SATB2, NBEA, ZNF385B, BRCA2, COL2A1, DCBLD1, BRINP3, C2orf81, MMS19, TBX2, BTBD6, PKDREJ, ABCA8, BCL6, RPIA, LRCH1, KALRN, NCOR2, COL13A1, MAP10, OCRL, SLFN14, POLE, CXCR5, POU3F3, PLEKHH2, SF3B2, ZNF513, KDM4C, MYT1, SMAD7, ZNF154, CASKIN1, ADNP2, MRPS23, SULT6B1, NDUFB5, GIGYF2, PPFIBP2, YLPM1, PAXBP1, SMC6, SLC15A1, TMOD4, ANPEP, RP1, KCND1, OR13G1, TMEM222, CPSF4, PCSK7, CLDN16, GVQW3, CAST, AIF1, VSIG10L2, PRG3, LYPD6, PPP1R15A, U2SURP, OXSM, COPG1, AHCYL1, DNAH1, PALLD, AJUBA, IPO4, HARBI1, WNT4, ZNF669, BBS10, CSRNP2, KATNAL1, MAP1B, MBD1, TMC5, ENGASE, CISH, OR51I1, BDNF, AGRN, TIAM1, DOCK10, DUOX1, CEP85, ADAM12, IGF2R, BMX, DGKZ, NR2F6, CYP4F2, PHF24, CELSR1, PRRT3, TRIM8, ANGEL2, COX11, TNPO1, ARHGEF4, CAND2, CLCA4, ALG5, NOLC1, LMO7, LTB4R2, DOCK6, TNRC6A, PRKAR1A, GUCY2D, SLC38A10, SLC6A6, CHD1, MYH7B, CCDC154, DHX15, URB2, GFAP, GPR37, TSNAXIP1, L3MBTL1, CCDC9, CNTROB, RPRD2, DNAI1, ACAN, GALNT14, MAU2, SPATA2, MIS18A, MAGEB6B, ZNF30, NOVA2, TM9SF2, ZNF598, CRIP2, HCLS1, NUDT6, PIP4P1, OAF, TFR2, DDX17, VPS36, NID2, CCDC97, HINFP, TMEM101, TTC16, SLX4, MMRN1, VARS1, ADAMTS17, SLC25A27, GRIK3, HES7, ITPR2, ZNF283, CELA3B, C1orf116, TNPO2, MUL1, LAMA2, DPYSL5, ARHGAP12, ENAM, PEX12, DHX30, TNRC6C, OXTR, ROCK1, HECTD3, NFIX, KCTD13, WSCD1, FCN2, DNHD1, PES1, SYNE3, GTF3C2, UPF2, PDZRN3, EHBP1L1, CELF4, PLCD4, ADGRD1, ALOX5, MYH10, XRCC5, UBAC1, TEX55, DYNC1H1, RNF213, RYR1, IL17RE, SPAG17, MAP3K5, BRPF3, DACH2, ZRANB2, ERLIN1, SNX19, MRGPRG, WNT16, APOL6, MELK, ZNF592, ZSWIM6, KICS2, PIP5K1B, SCARA5, LRRC4B, PAQR3, PRUNE2, CACNA1A, DPYS, RB1CC1, MCF2, ROM1, POLR2A, LPO, LRRTM3, ZFHX4, TJP2, SELENOI, PDPR, MYBPH, PTGES3, ZNF804A, TMF1, ZNF860, TAF15, NCR1, GSE1, MCF2L, ZIC5, EPX, FAT1, G6PD, CDK5RAP2, C1QTNF3, TRAPPC2L, PLG, DNAH10, LY6K, PRRC2C, ZNRF4, QRICH2, PLXNB2, MEF2D, UBXN6, DPYSL2, VHL, MORF4L2, ZFR2, WDFY3, ZNF605, KAT5, ACSL3, IL6ST, KIF5A, NBEAL2, WDR6, DLEC1, ADGRL1, PKN1, RLIM, PPP1R9A, TEX10, OR5B12, NUP85, CLDN25, JPH2, PGAP4, ZNF266, USP11, SLC2A8, TRIL, CAD, C2orf69, DNAH8, VPREB1, RMC1, CEP164, OTUD1, EXT1, SREK1, RANBP2, IRGC, INMT, KDM2A, CLU, ARMCX4, ZNF813, CDKL5, MYCBP2, RUNX1T1, WDR7, COG2, UFL1, SUCLA2, FSIP2, CUL2, ENTPD7, C10orf71, CRACDL, PRKCE, DISP1, CHD7, COL25A1, DHX34, AKNA, PCDH1, RBM6, OR9G4, INTS1, NCAPD2, COL5A1, MPRIP, VMA21, POU2F2, ADAMTS20, CNGB1, FAM240C, VAV2, BCL2, IGDCC3, CA3, MYH4, ZNF638, NGRN, LAMB2, GADL1, WNT10A, TNFRSF1A, SON, CKAP4, PHF14, MKRN2, LOXL3, PIK3R5, ZNFX1, SH3PXD2A, SHROOM3, THUMPD3, MYH14, TDRD7, PSMB11, NOP53, DCST2, DGKG, TWNK, RAB26, MFSD1, CADM1, LUM, DNAH2, RYR2, ANKRD6, UNC79, DNAI4, OR4A47, LRFN5, H1-7, ERCC6, CLIC4, TANGO6, SLC5A12, SLC75A1, FOXB2, SIPA1L2, BDP1, ARHGAP45, TMOD1, WDR97, MANBA, TRIP12, TENT4A, LARS1, NT5E, ABL2, PCDH9, NEK2, KBTBD8, FBXO21, PLCB3, ARRDC1, GDF15, STS, RBP4, DIS3L, MXD4, TNFAIP3, RIC1, OR2F1, BAP1, GPT, CLCN7, CCDC93, HMGCS2, HNRNPA3

Column: 44321_2026_484_MOESM2_ESM.xlsx-2-MAF_summary-Gene
Genes (1454): MAU2, KPRP, CA3, XRCC6, LUC7L, SLC12A1, CNTN3, ABCA1, NLRP2, CPEB4, SCAF8, COL12A1, ICE2, COL11A1, VPS37B, AGL, SZT2, SNX19, FAM20B, ADAMTS20, STXBP5L, ADAMTS10, ANKRD9, POU2F2, MSH6, BCLAF3, MYO7A, PKDREJ, ACSL1, DNAI4, PRKDC, OTUB2, PPFIA1, TCF19, N4BP2L2, AMPD3, MYH4, CADM1, NODAL, FAM186A, SOWAHD, SEZ6, SPG11, MCOLN1, CFAP221, HS3ST1, DISP1, MACIR, FBXW8, TEX55, DHX8, MAPK4, CARMIL2, THOC5, ENGASE, UFL1, HECTD3, TBX15, L1CAM, TMEM101, OAF, MRPS23, ASGR1, DCHS1, KCTD12, EPN1, COL13A1, RRP1, SLC15A5, DHX30, LTB4R2, SRSF6, CXCR5, LMO7, EIF4A1, HEATR5A, TNPO2, PIP5KL1, TRIP12, BCL6, TOB2, NID2, MYO5B, TRIM21, DUOX1, ADGRL1, TDRD6, OR4A47, PALLD, RIPOR1, ASCC3, TMEM131, PIP4K2A, TENT4A, TRAFD1, ACSBG2, DKK2, AKNA, PMEL, SVEP1, NIPAL1, GAB4, PGAP4, GPR75, AUTS2, TNXB, TOGARAM2, HERC6, CDAN1, HIVEP2, WDR6, ZNF776, COL5A1, GTF2H3, GLB1L, TLCD4, NPR2, SLC2A8, GTF2H1, HLA-DMB, PAQR3, MUC4, TFEB, ITPR2, LDLR, GRIN2A, AGBL1, ZNF141, C1orf116, PFDN5, SON, HMCN2, RBM23, TOMM34, LGR5, KCNV2, ITPRID1, PLEKHA3, MORF4L2, UNC79, MCAT, DNHD1, TRIM66, HOXB4, PRRC2C, SCARF1, SGO1, MAPKBP1, NLRP13, LARS1, GNAL, MYF6, OSBP, TNFRSF1A, ATG2A, OR4K5, ACP3, CIC, F8, ATP2A3, ASPM, ARHGEF4, INTS10, NELFA, TRIL, IL16, CSRNP2, ZNF91, ERCC3, PKN1, HMGXB3, ASPNAT, ZNF804A, MAP1A, STAG3, CENPU, TNC, NBEAL1, DNAH14, ARAP3, NCOA3, MYO5C, VIL1, MYH7B, APPL1, KLHDC7B, LHCGR, HMGCS2, CCDC87, ZNF821, MANBA, ZNF514, GDF15, CLDN16, PSMA2, CEP152, BEND5, USP34, NSD2, MBOAT1, RPAP2, SH3D19, OR5B12, ABCC6, CSMD3, CUEDC1, KRT35, NCMAP, SALL1, OR10H4, USP11, PLK1, CLU, CLK2, CLDN25, NIP7, ZBTB4, APOL5, PYCR1, ZNF385B, NEIL3, TSNAXIP1, SUCLA2, VARS1, SMAD7, RIC1, ANKDD1A, GRSF1, CDKN1B, MYOF, CNPPD1, SCPEP1, HINFP, SCARA5, TMX2, APOB, LAP3, BMP2K, NMD3, CD226, PTGER4, MAP1B, CFAP91, LAMA3, NALCN, IL33R, NOP9, STAB1, CEP350, AKR1C8, TTLL5, ZNF235, CCDC146, ABCA13, ZNF236, ARHGAP39, SNX30, LNX1, OR2S2, HSPD1, SYNGR4, SH3TC1, U2SURP, AFAP1L2, CCDC122, ALOX5, IFT140, ASXL2, SPP2, FCN2, CPAMD8, MYT1, DAAM2, HSD17B8, PITPNM1, OR13G1, LRFN5, SLC31A2, TSHZ3, ATG9A, NBEAL2, PYGB, SREK1, PCDHGA5, LAMB2, PRG3, GGA3, VRTN, TAF6, SEPTIN12, SOX13, ZNF532, PCDHB7, SSMEM1, DCBLD1, SULF1, MZF1, LAMA2, RRM2, PLPP5, RAB26, SLC17A8, USP9X, ZNF620, METTL21A, SLC30A9, PLCD4, CHRNA4, PLCG2, RNF19B, NCAPH, PWWP2A, ANKRD6, TRMT1, PXN, GABRG2, CHD1, MUL1, MYH14, ERCC6, RB1CC1, STS, SSC5D, ACSM6, LGALS3BP, UBXN6, RNF213, CEP85, MYSM1, NFATC1, SCD, ZNF251, NT5E, RPRD2, ATP13A5, SLC12A5, SLC6A3, SH2D3A, BAIAP2L2, CACNA1A, SIPA1L2, TRABD2A, LRRC4B, ARRDC1, CR1, ARID4A, FLOT2, ZAR1L, ESYT1, NFRKB, CCDC15, TRPM1, BRPF3, KIAA0753, NAV2, CCDC93, RRAGC, FAT1, SPRED1, NCAPD2, SIGIRR, SPAG17, ADGRD1, DNAH2, SPIN1, PCLO, LPO, AGGF1, TMC5, VAV2, SPP1, SEC23B, ADAMTS17, CUBN, CLDN1, GVQW3, EP300, HERC1, SEMA4G, ZNF638, POGK, PRKCE, PIK3CD, ALG5, SLC22A1, PRMT7, OR8K3, YARS1, NPHP4, SLC30A6, SLC7A3, PYGO1, VIT, ADAMTS18, MYOM3, TIMELESS, UPF2, SVIL, BIRC7, TLL1, TM7SF2, CREM, ZSWIM8, BICRAL, DSCAML1, PES1, ATRX, KSR2, ARVCF, OXTR, MBD1, UBTD1, DGKG, THSD8, COX11, NUP155, ABCA8, ZFYVE19, DUSP11, AJM1, ADAM7, KIF11, ITSN1, ROCK1, PCBP3, MRPL24, FPR3, CDHR5, RAB37, PER1, INTS1, CDKL5, ZNF619, CCDC141, PBK, SERPINA5, SFPQ, CD6, PACS1, UNC80, FMNL1, CREB1, TLR5, ERVV-1, KMT2B, ACVR1B, ARIH1, UNC13B, ITPR3, CANT1, VWA8, DOCK1, ZMYM3, RAD54L, MYBPH, IFTAP, JPT2, TCHH, GPR179, TASOR2, MAN1A2, DPYSL5, BCL2, PLA1A, FZD3, AIFM2, NBEA, KANSL1, TM9SF2, CPNE2, PELP1, HP1BP3, FSIP2, EIF4G2, CD93, PRUNE2, ZNF451, ZNF592, HTR1A, DOCK10, SENP6, CEP295NL, RAD9A, PRTFDC1, SULT6B1, ARMCX4, SUPT6H, KCNA5, DDX10, ENC1, NLGN4X, KIF21B, EFCAB12, NOLC1, PIP4P1, CRTAC1, HDHD5, OVCH1, RYR3, REPIN1, ITGB1BP2, ITGA7, IL12RB2, OR6C74, POLE, PDZD2, TAF15, FAM9A, HOXB1, CHD1L, RLIM, CISH, ZNF598, ZFHX3, RPIA, CYB561D1, MMS19, AASS, FAM193B, STAG2, SRRT, NHSL1, CCDC81, DCST2, TBC1D15, ANXA11, SPNS3, ANK1, DIP2C, DGKZ, FAT2, ANKRD24, DNAI1, TMEM192, ZNF768, CRIP2, GRIN3A, LRRC56, WDR7, IBA57, URB2, SMYD5, ZFP64, PPP1R13L, TDRKH, OTUD1, DNAH5, AFF4, TRRAP, CARD16, WDFY3, BAG4, SNX24, RAPGEF5, AP1S3, PIK3R6, SPEG, ARID4B, CD109, ISG15, LRRC15, BIRC6, CASKIN1, RUNX1T1, ZNF605, POMP, SLC9A2, POLA1, NTPCR, COQ6, EPG5, CDH22, LY6K, CELF4, RUVBL1, EFR3A, CSMD2, MICAL2, REPS1, AGRN, KIAA1614, MKRN2, FRRS1L, DDX17, HKDC1, CHD7, ZNF813, TPX2, KIFC2, NRDE2, MYH7, SLC25A27, GTF3C4, IGSF9, GOLGA2, SLC12A3, ZSCAN22, SNX6, DHX15, COQ10A, PPP1R26, CHERP, SSX5, USP38, ZNF136, DCST1, FRY, ZFPM2, GDF6, FGF22, CCDC170, ZNF513, HES7, IL4R, KPNA1, NCR3LG1, OR51I1, GRIK3, C2orf81, NOD1, TRIM3, TIMP2, VHL, EDEM3, DNAI2, GATAD2A, MEF2D, VSX1, ZIC5, BOC, CNTROB, DHX34, KRTCAP2, TDRD7, EIF2S2, ANKRD36, ARFGEF2, IGF2R, SYDE1, NYAP2, SPTA1, DCAF8L2, TMPRSS6, BDP1, SHBG, ZRANB2, WNK2, ARIH2, SLC17A5, LRBA, OCRL, DMRTA1, HERC4, LRRC24, PLXNB2, EXT1, DIS3L, ZNF669, SLFN14, NVL, FGD1, WDR93, CYFIP2, PPP1R9A, RUSC1, IPO8, ARPC2, DDHD2, THEMIS, FILIP1, UMODL1, RABGAP1, PIP5K1A, KLHL36, FCSK, POU6F2, GPAA1, TMEM150C, COL24A1, RTL9, PLG, TIGD3, NECAB2, SLC27A3, EIF4ENIF1, FOXO4, MFRP, GLA, SLC7A4, ZCCHC14, GPT, BMP7, TMOD1, FHAD1, USP31, DNAH8, PHLPP2, CHST15, MKS1, NUDT6, KLHDC4, HPF1, SRMS, OXSM, OR11H4, TRAPPC2L, RC3H2, PSEN2, MORN1, PRPF38B, IL6ST, CLUH, RTL1, FSCN2, KMT2E, MLEC, ITGB4, OR9G4, BAP1, TM7SF3, MAPK1IP1L, NXF1, CELA3B, NFIX, GLUD2, MYLK2, NAA20, PLCB3, FH, SPACA1, CCNF, D2HGDH, MYCBP2, ANKRD63, MRPL19, HAX1, SMTNL1, SLC16A13, LRP5, ZNF444, KCNN1, ELN, POLR2F, TAS2R13, CNTN1, CXorf38, GFM2, PTCHD1, TMEM121, CDH9, ANK3, RET, MARS1, CUL9, TTBK2, ACAN, RXFP2, DNMBP, C14orf180, NCOA6, CR2, SGTA, RBP4, JPH2, NCAN, ADCY9, KBTBD8, FREM3, PDE1A, KIFAP3, SELENOI, TAS2R1, NDUFB5, CEP164, ZNF790, CNGB1, WDR24, CLCN7, BCDIN3D, VPS36, HPS5, COG5, TBX2, ATXN10, P2RX7, MMRN1, SATB2, CLIC4, HDAC10, ZNFX1, ADAM12, ADNP2, MELK, MCF2, CNR2, TTC16, ERVFRD-1, BRDT, WFIKKN1, LRRC43, LYSET, CDH19, NGRN, DYNC1H1, LONP1, SYNJ1, KCTD9, PABPC1L, KCND1, GPR4, SNRNP70, SETD1B, VGLL4, EHD2, MAPK8IP2, MASTL, MRGBP, CD96, POU3F3, COG2, FOSL2, SLC1A7, HPS1, RNF151, PRSS35, PIP5K1B, SPATA20, STX10, AGXT2, KAT5, GRIA3, LYPD6, TSLIG2, USP9Y, DDX42, GET1, TET1, ENAM, PSMB11, MKLN1, ATG4B, PRR23C, LRRC9, BBOF1, ITGA6, THNSL1, KNDC1, CROCC2, PEX12, NDUFS2, KATNAL1, WLS, PHF24, IRF3, RIMS2, FBXO21, HHIPL2, CERCAM, UBE3C, ELANE, METTL1, WNT3A, C10orf71, NFATC2, HIVEP3, GPR37L1, ADH7, TACC1, PIK3R5, EFEMP2, PRRG4, OR51B4, SEC63, KICS2, TANC1, CKAP4, HCN3, SHISA7, OTX2, SDK1, PRRT3, ACSL3, C2orf69, UBXN7, MCF2L, TTYH3, KDM3B, KIF26A, BSCL2, L3MBTL1, C2CD2, NSFL1C, EYS, EDIL3, MTRF1, PIK3CB, RELCH, WDFY2, CELSR1, PTPRZ1, PRAM1, PRKCD, TM9SF3, REEP6, WRAP73, PBX3, PGBD2, ZNF283, DEUP1, CAMKK1, CIROZ, TTC28, SPATA2, MIDEAS, KDM2A, FUT4, BTN2A1, INPP5J, UBQLN2, METTL18, SLC35A2, CLSTN1, IFNA5, PPFIBP2, MVP, HTR4, TBC1D22A, LMAN1L, FN1, KIF7, NFX1, TRIM33, STRA6, PDGFB, SLFN5, SEMA3A, SESN1, ZNF317, CD300LG, MPRIP, ARHGAP45, MOV10L1, MCM9, SLC44A4, MEGF8, BRINP3, PCNT, EPHA7, GCSAML, GFAP, AKAP11, TJP2, GRPEL2, KMT2D, ANPEP, ALDH1B1, SLC4A1, TFR2, ZNF860, SLC22A3, KIF3C, PSME3, PRR23A, FBXL13, LPIN2, WSB2, PIK3C2B, KDM6A, HOXC8, IPCEF1, TBC1D22B, HNRNPF, FANCM, ENTPD7, FBXL4, UBQLN3, BRCA2, CTC1, YIPF3, WNT16, FLNA, ZNF479, EEF1D, BMX, MUC5AC, LUM, RNF144A, MTOR, RALGAPA2, HDGF, CNTNAP1, C1QTNF3, GPR63, ZNF154, MED16, DENND3, DOCK3, MCM3AP, NISCH, RANBP2, GFY, PPP2R1B, FETUB, WDR97, KIF5A, AIF1, TBL3, FAM171A1, LOXL3, TNRC6C, ECI1, CDCA2, KCNH6, CCDC142, FOXB2, CIRSR, ZDHHC4, DPF1, EYA1, PLCG1, THOP1, PALS1, PROZ, BTBD6, SFXN4, FBN1, VMP1, RTL4, MYBBP1A, CAND2, SHROOM3, COL1A2, VSIG10L2, ARHGEF33, PKD2L2, DOCK6, ANGEL2, TRIM22, VWA5B1, PCDH9, SLC26A1, MTNR1B, ZNF524, MYO15B, RAB27A, AGBL5, CFAP99, ATG2B, CEP192, KDM4A, UBE2D4, RNF17, SLC25A42, UBAC1, NUMA1, SHANK1, HOXD3, WNT10A, H1-7, NDUFB1, SDHAF3, TMEM210, ZBED4, POFUT2, LAMC1, MROH2A, ST3GAL2, MANSC4, CCDC175, TMPO, CWH43, PCSK7, LILRB4, EPHB6, ADGRG4, LARGE2, VPS53, ITPRID2, ADAMTS2, FBN2, ZNRF4, OR2F1, MAP3K5, EPHB4, ESS2, RAD54L2, TRIM8, GTPBP2, CDK5RAP2, ZNF770, ORC2, SEMA3F, ZNF266, ANKFN1, CEMIP2, SLC38A10, METAP1, PDZD7, EXOC1, SLC6A19, ACSM3, PPP1R15A, GYG2, ANO1, POLK, GDI1, DENND5B, FERMT3, SMC6, GALNT14, WDR90, DGKD, MYO1C, ZNF292, RPGRIP1L, DLG3, RYR2, NUP85, PNMA3, CCDC97, PAXBP1, G6PD, KDM4C, HARBI1, GPR37, PLCL1, INPPL1, TMCO4, THOC2, STT3B, ALYREF, CYP4F2, TRIM26, IRGC, TRMT6, CEP97, LRRC37A3, SLC23A3, MAP10, OSTF1, SETD7, SLC6A12, VIM, FHIP1A, DPP4, BAZ2A, NLRP12, KIF20A, CFAP65, DDX53, CCDC73, WASL, ATP2A2, QRICH2, GTF3C2, UGGT1, GORAB, C7orf78, MRGPRG, CRY2, STX11, CLSTN3, GUCA2A, HAS1, BBS10, NR2E3, DNAH10, DPYSL2, APCDD1L, LRRC14, DIPK1A, PRPF8, ZNF30, FAM240C, GPATCH8, DPYS, TCF24, SYNE3, SCN10A, RUBCNL, FAM186B, KAT6A, THSD7B, GSDMA, TMOD4, RGSL1, BNIP1, COL7A1, ANAPC4, COG3, IDO2, IL17RE, FREM2, RYR1, MSANTD4, ZFR2, YLPM1, DNAH1, POLR3A, CRYBB3, MFSD1, STK17A, COL17A1, TMEM222, PRPF31, LRTM3, PDZRN3, ACACA, ATXN1L, KALRN, PFKL, SLC15A1, SLC22A11, ADGRB1, RIN2, CCDC154, ZNF226, EPHA6, WNT4, APC, ZNF133, PRPF40B, CHST1, MAGEB6B, ZNF488, ATG16L1, SYBU, CSRNP3, TRPM2, GSE1, STAU2, SLC5A12, LRCH1, CAD, IQGAP2, ZSWIM6, DCDC1, SLC28A3, ADGRA3, DNMT1, DENND5A, ANKDD1B, TEX10, COL25A1, UNK, GBX1, NOVA2, CUL2, PBRM1, AJUBA, CD163L1, ANKS3, THUMPD3, VPREB1, ZNF274, SLC75A1, VPS11, TENM4, ADAMTS19, ETS2, UBE2O, GADL1, PACC1, SLC2A1, CPSF4, TANGO6, TACC2, PDIA6, CENPT, TNRC6A, MIA3, COL4A2, TNPO1, SACK1A, NAA25, PATL1, GAK, NLRX1, SF3B2, INMT, KATNIP, ELMO2, KLF15, NCR1, JAM3, ADPRH, ADRA1D, NUCLEOLIN, SMC1B, COL5A3, CCNB3, SLC52A1, IFNAR2, VMA21, ZRANB3, AFDN, COPG1, CACNA2D4, ANOS1, HIPK3, NPAS3, GABBR1, ZNF99, CXXC4, LRRTM3, AHCYL1, BTN2A2, MIS18A, ARHGAP12, TMF1, XRCC1, PRKAR1A, COL2A1, SENP1, PDPR, GCLC, ROM1, LY75, XRCC5, ANKUB1, POLA2, RMC1, ANXA13, RBM6, SH3PXD2A, INPP5E, SMC2, CCDC9, NEK2, GUCY2D, CELF5, RPS6KA2, RAB11FIP2, LRP3, DCTD, KIAA1210, VPS13B, IGDCC3, PTGDS, TTC27, C19orf67, TWNK, ALOX5AP, PARP6, CNOT1, MED28, ARHGEF40, MAP3K21, SETD2, EPX, MUC2, NCOR2, SLC39A12, COL6A2, PSMA4, HNRNPA3, SCN2A, HID1, SLC6A6, XRRA1, ACACB, CCDC157, DOCK9, GIGYF2, SLC1A2, TULP2, GOLGB1, IPO4, DCAKD, ATRNL1, SERPINE1, CLPTM1, INPP5D, TOP3A, RGS3, WARS2, MAGI3, STARD6, GJB1, TNFAIP3, OGT, TMEM215, BDNF, ZFHX4, TPST2, MYH10, APOL6, TIAM1, EHBP1L1, HCLS1, PRDM15, RLF, FSTL3, MX2, ATG4D, PLEKHH2, PARD3B, LRP2, DSG4, ZNF256, SPTBN5, HMGA2, ABL2, DLEC1, KCTD13, POLR2A, CLCA4, PKHD1, CSPG4, ZNF761, PRDM16, PRRG1, ORC1, PRDM2, TSC22D1, PCDH1, SCNN1B, ARHGEF12, FAM117B, CCDC180, NR2F6, ARSL, NCOA1, INVS, PHF14, ERLIN1, TSPOAP1, SLX4, MCL1, TCEAL4, HDAC11, CACNA1C, KMT2C, ARHGEF10L, TMEM151A, BEST2, ANG, DACH2, C5orf34, FOXN3, CCDC66, IGFN1, CRACDL, RP1, WSCD1, PTGES3, PCDHB5, GLIS1, RANBP3L, CMTM1, MXD4, INSIG2, PARD6G, NOP53
